Paper: PMC3604657
Gene lists read by software from the paper's tables and supplementary files (Rummagene). Names were converted to human gene symbols, whatever the organism studied; row order is not kept.

Column: v1.xml-Table_1-Symbol
Genes (40): HNRNPA3 GPI SAMD9L ECI1 STUB1 FMR1 NES DKC1 DDAH1 GATM RTN4 CNP PDIA6 PLOD2 ITPR3 PDLIM1 NCAM1 FADS2 SNCG CKB PGK1 S100A4 LAMA5 CFL2 AFAP1L2 CORO1A NGFR PPP1R7 GAMT SYNCRIP FLNC EPHB2 DDAH2 EIF4A2 HSPH1 PRDX6 HSDL2 DBI FDPS FLNB
